Paper: PMC12650182
Source: Rummagene, which extracts columns of genes from supplementary tables. Genes are given as human symbols even where the study used another organism, and not in the table's order.

Column: biomimetics-10-00761.nxml-Table_A1-No; biomimetics-10-00761.nxml-Table_A2-No; biomimetics-10-00761.nxml-Table_A5-No; biomimetics-10-00761.nxml-Table_A6-No
Genes (10): ATP5PF, F10, F11, F12, F2, F3, F5, F7, F8, F9
